Paper: PMC11685356
Source: Rummagene, which extracts columns of genes from supplementary tables. Genes are given as human symbols even where the study used another organism, and not in the table's order.

Column: 12672_2024_1689_MOESM1_ESM.xlsx-Supplemental_Table_S1-Gene_name
Genes (166): ACTB ACTL6A ACTL6B APBB1 ARID5A ARRB1 ATF2 ATG5 ATXN7 ATXN7L3 AUTS2 BEND3 BRCA1 BRCA2 BRD1 BRD2 BRD3 BRD4 BRD7 BRD8 BRDT BRPF1 BRPF3 CAMK1 CHD5 CHEK1 CIITA CLOCK CREBBP CRTC2 CTBP1 DMAP1 DR1 ENY2 EP300 EP400 EPC1 EPC2 FOXP3 GATA3 GLYR1 HAT1 HCFC1 HDAC1 HDAC10 HDAC11 HDAC2 HDAC3 HDAC4 HDAC5 HDAC6 HDAC7 HDAC8 HDAC9 IL1B ING3 ING4 ING5 IRF4 ISL1 IWS1 JADE1 JADE2 JADE3 KANSL1 KANSL2 KANSL3 KAT14 KAT2A KAT2B KAT5 KAT6A KAT6B KAT7 KAT8 KMT2A LDB1 LEF1 LIF MAP3K7 MAPK3 MBIP MBTD1 MCM3AP MCRS1 MEAF6 MORF4L1 MORF4L2 MRGBP MSL1 MSL2 MSL3 MSL3B MUC1 MYOD1 NAA40 NAA50 NAA60 NAP1L2 NCOA1 NCOA2 NCOA3 NOC2L NOS1 OGA OGT PAXIP1 PBXIP1 PER1 PHF20 PIH1D1 PIWIL2 POLE3 PPARGC1A RAPGEF3 RPS6KA4 RPS6KA5 RUVBL1 RUVBL2 SDR16C5 SET SGF29 SIN3A SIRT1 SIRT2 SIRT3 SIRT4 SIRT5 SIRT6 SIRT7 SMAD4 SMARCB1 SNAI2 SNCA SPHK2 SPI1 SUPT3H SUPT7L TADA1 TADA2A TADA2B TADA3 TAF1 TAF10 TAF12 TAF2 TAF4 TAF5 TAF5L TAF6 TAF6L TAF7 TAF9 THAP7 TRIM16 TRRAP TWIST1 USP22 VPS72 WBP2 WDR5 YEATS2 YEATS4 ZMPSTE24 ZNF451 ZZZ3
